Paper: PMC7805537
Source: Rummagene, which extracts columns of genes from supplementary tables. Genes are given as human symbols even where the study used another organism, and not in the table's order.

Column: ganc-11-122.nxml--GENE
Caption: involved in multistep tumorigenesis. However, oncogenes are of particular interest as some are druggable [**1**]  Table 1b: Oncogenes in HGSOCREPORT(N)AMPFOXP1FGFRL1PITX2OCT4ACTHRC1FOXM1ITGA5STAT3DGCR8
Genes (8): CTHRC1, FGFRL1, FOXP1, FOXM1, STAT3, DGCR8, ITGA5, PITX2
